Paper: PMC4133843
Gene lists read by software from the paper's tables and supplementary files (Rummagene). Names were converted to human gene symbols, whatever the organism studied; row order is not kept.

Column: BMB-46-550.pdf-2-Unnamed_0
Genes (13): BCL2, BMI1, CCNE1, CDC23, CDC25A, CDC25B, CDC27, CDK6, CHEK1, E2F3, MAP2K4, RECK, WEE1
